Paper: PMC12592727
Source: Rummagene, which extracts columns of genes from supplementary tables. Genes are given as human symbols even where the study used another organism, and not in the table's order.

Column: 41467_2025_64821_MOESM1_ESM.pdf-5-Official_Symbol_Interactor_A
Genes (10): SNRNP70 SNRPA SNRPB SNRPC SNRPD2 SNRPD3 SNRPE SNRPF SNRPG SNRPN

Column: 41467_2025_64821_MOESM3_ESM.xlsx-Supplementary_Data_1-Supplementary_Data_1_Detailed_Analysis_of_Common_Skipped_Exon_Events_Across_Datasets_from_Human_Samples_and_Cancer_Cell_Lines
Genes (57): ACO1 AHI1 AKR1A1 ALG13 ANXA2 APLP2 APTX ATF2 AVL9 CANT1 COA1 DGUOK DNM1L ENTPD6 EPB41 FAM107B FIP1L1 FXR1 GBA2 GGCX GTF2I HDDC2 KIAA1191 KTN1 MARK2 MBIP MFF MPI MTDH NAP1L4 NDUFB6 POLB PRELID3B PRKAR1A R3HDM2 RAP1A RBIS RPAIN RPRD2 SEPTIN7 SETD5 SLC35F5 SMARCA1 SMARCD1 SMC5 SNX14 SPATS2L SPPL2A SRRM1 SUCO TARBP1 TENT4A TSEN15 TTC3 UBXN2B UFD1 UMAD1

Column: 41467_2025_64821_MOESM4_ESM.xlsx-Supplementary_Data_2-Unnamed_1
Genes (29): ALB CLNS1A GNAI3 GNB1 GNB2 GNG12 H2AC11 H2BK1 MIF MMP23B MRPL10 MRPL11 MRPL12 MRPL13 MRPL34 MRPL44 MRPL58 MYL6 PRPS1 RPL23 RPLP2 S100A8 S100A9 SNRPD1 SNRPD2 SNRPD3 SPRR2G YWHAG YWHAZ

Column: 41467_2025_64821_MOESM4_ESM.xlsx-Supplementary_Data_2-Unnamed_5
Genes (28): ELAVL1 ERH GEMIN2 H2AZ1 MIF MRPL1 MRPL10 MRPL11 MRPL12 MRPL13 MRPL15 MRPL16 MRPL34 MRPL45 MRPL48 MRPL50 MRPL58 MRPL9 RPLP2 SNRPA SNRPB SNRPC SNRPD1 SNRPD2 SNRPD3 SNRPE SNRPF SRSF7

Column: 41467_2025_64821_MOESM4_ESM.xlsx-Supplementary_Data_2-Unnamed_10
Genes (7): CLNS1A GNAI3 MRPL44 PRPS1 PRPSAP2 QPCT TIMM50
